Paper: PMC9978635
Gene lists read by software from the paper's tables and supplementary files (Rummagene). Names were converted to human gene symbols, whatever the organism studied; row order is not kept.

Column: mmc1.xlsx-Tau_interactors-Unnamed_2
Caption: File S1
Genes (89): AAAS, AAK1, ABAT, ACOT8, ACTBL2, AMT, ANKS1A, APEH, APEX1, API5, ATAD1, BOD1L1, CAMK2A, CARS1, CARS2, CDC42, CELF2, CENPV, CEP128, CEP170, CKAP4, CSNK1A1, CTBP1, CTNNB1, CTTN, DARS2, DHX29, DHX38, DVL1, DVL2, DVL3, ECH1, ECPAS, EIF2S1, EIF2S3, EIF3F, EPB41, FXR1, GFPT1, GNL1, GTPBP1, ILF2, JUP, KDM1A, KPNA1, KPNA4, KPNA5, KTN1, MAP1B, MAP1S, MAP2, MAP4, MAPRE1, MAPT, MRPS27, MSN, NANS, NAP1L1, NAPRT, NDUFS8, NT5DC2, NUCLEOLIN, PBRM1, PDE12, PMVK, PNKP, PPP2R2B, PRDX6, PRKAR2A, PRKAR2B, PSMB7, RBBP7, ROCK2, RPLP1, SARM1, SEC24C, SHMT1, SLC25A1, SMC3, SPTBN2, STAG1, TAGLN3, TBCD, TJP1, TNPO2, TUBA1A, TUBA1B, UBE2I, YWHAH

Column: mmc1.xlsx-Tau_interactors-Unnamed_8
Caption: File S1
Genes (84): AAK1, ABAT, ABHD10, ACOT8, ACTBL2, AMT, ANKS1A, AP2A2, APEX1, API5, ARF4, ATAD1, BOD1L1, CAMK2A, CASK, CDC42, CELF2, CEP128, CEP170, CLPP, CORO1A, CPSF7, CSNK1A1, CTNNA2, CTNNB1, CTTN, DHX38, DVL1, DVL2, DVL3, ECPAS, EIF2S3, EIF3F, ENO2, EPB41, FXR1, GATM, GDAP1L1, GFPT1, GNB2, GNL1, ILF2, IPO5, JUP, KDM1A, KPNA1, KPNA4, KPNA5, KTN1, MAP1B, MAP2, MAP4, MAPT, MARS2, MRPS27, NAP1L1, NAPRT, NDUFS8, NUCLEOLIN, PARK7, PBRM1, PDE12, PNKP, PNPLA8, PPP2R2B, PRKAR2A, PRKAR2B, PTGES3, RAB3A, RHOT1, SARM1, SPTBN2, SRPRA, STRIP1, TBCD, TJP1, TRIM3, TUBA1A, TUBA1B, TUBB, TUBB2A, XRCC1, YWHAH, YWHAQ

Column: mmc1.xlsx-alpha-Synuclein_interactors-Unnamed_2
Caption: File S1
Genes (208): AAK1, AARSD1, ABAT, ABCF1, ADK, AFG2A, AHCTF1, AHNAK, AK1, AKR1C2, AP2S1, AP3B2, APAF1, APBB1, APPL2, ARHGAP1, ASNS, BDH2, CALD1, CAMK2G, CBX3, CD2BP2, CDK12, CDK13, CELF1, CELF2, CENPF, CENPV, CHAMP1, CHMP4B, CIP2A, CKB, CMPK1, CNN2, CNN3, CNOT12, COPB1, CRACD, CRIP2, CTNNA1, CTNNB1, CTPS1, CTTN, CUL2, DBNL, DDX18, DHX29, DIS3, DNAJB1, DST, DVL1, DVL2, DVL3, DYNC1LI2, EEF1D, EIF2AK2, EIF4B, EIF4G3, EIF4H, EIF5A, ELAVL1, ENAH, EPB41L3, EXOC5, EZR, FABP7, FHL1, FKBP3, FLNA, FLNB, GLO1, GLOD4, GMPS, GNAL, GNAO1, GNPDA1, GPRIN1, GRIP1, GSTM2, H2AX, H3C1, HAT1, HBS1L, HCFC1, HDLBP, HEATR1, HINT1, HNRNPA1, HNRNPF, HNRNPR, HNRNPU, HP1BP3, IDH3B, ILK, INTS1, IPO4, IQGAP2, IST1, JPT1, JUP, LASP1, LSM4, LSS, MACF1, MACROH2A1, MACROH2A2, MAGED2, MAP1B, MAP2, MAP4, MAPRE1, MAPT, MCM2, MCM5, MEST, MRPL3, MYBBP1A, MYEF2, NAP1L4, NAPA, NDUFS8, NEFM, NES, NONO, NOP56, NOSIP, NUCLEOLIN, NUMA1, NUP214, NXF1, OBI1, PAK1, PBRM1, PCMT1, PCNP, PEA15, PEBP1, PEPD, PHIP, PLIN3, PPP2R1A, PPP2R5C, PPP6R3, PRDX2, PRKAR2A, PRPF6, PRUNE1, PSIP1, PSPC1, PTBP1, PTPN23, PXN, RAB1B, RANBP1, RANGAP1, RBSN, RNMT, RPL10, RPL23, RPL5, RPS12, RPS3A, RSL1D1, RTN4, RUVBL1, RUVBL2, SACS, SEC16A, SH3PXD2B, SMARCB1, SMG1, SNCA, SNCG, SNU13, SNW1, SPAST, SPOCK3, SRPRA, STIP1, STMN1, STXBP3, SUGP2, SVIL, TAGLN, TAGLN2, TJP1, TMOD2, TMPO, TNIK, TOP1, TPD52L2, TPP2, TPR, TSG101, TTI1, TUBA1B, TUBB2A, UBAP2L, USP24, VAPB, VIM, VPS50, VPS52, VRK1, XRN1, YES1, ZFYVE19, ZYX

Column: mmc1.xlsx-alpha-Synuclein_interactors-Unnamed_8
Caption: File S1
Genes (271): AAK1, ABCD3, ABCF1, ABHD12, ACSL3, AHCTF1, AHNAK, ANXA1, AP2M1, AP2S1, AP3B1, APBB1, APEX1, AQR, ARHGAP1, ARHGAP21, ARPC4, ATL1, CADPS, CDC42, CDC42BPB, CDC73, CDK12, CDK13, CDK6, CENPF, CHMP4B, CIP2A, CLASP1, CMBL, CNOT12, CNP, COPA, COPB1, CRACD, CSK, CTNNA1, CTNNB1, CTNNBL1, CTPS1, CUL2, CYFIP1, DCPH1, DDX17, DDX18, DDX3X, DDX42, DHX29, DHX9, DIP2B, DMXL2, DPM1, DRG1, DRG2, DVL2, DVL3, ECPAS, EDC3, EDC4, EEF1A1, EIF2A, EIF2AK2, EIF2S1, EIF3D, EIF4G3, EIF4H, EIF5B, ENAH, EPB41L3, EPB41L5, ESYT1, EXOC5, EXOSC6, EZR, FAF2, FARP1, FEN1, FERMT2, FKBP4, FLNA, FLNB, FXR1, FYN, GCN1, GEMIN4, GFPT1, GMPS, GNL1, GPC4, GPRIN1, GSK3B, GTPBP1, H3C1, HACD3, HACL2, HAT1, HBS1L, HCFC1, HEATR1, HNRNPA0, HNRNPA1, HNRNPF, HNRNPH2, HNRNPU, HSD17B12, IGF2BP1, IGF2BP3, INPP5F, INTS1, IPO4, IPO5, IST1, KATNB1, KIF21A, KIF2A, KIF5B, KLC2, KPNA2, KPNA5, LARP1, LARS1, LRRC59, MAGED2, MAP1B, MAP2, MAP4, MAPRE1, MCM5, MCTS1, MIF, MSH2, MSH6, MTA1, MYBBP1A, MYH10, MYH9, MYO1B, MYO1C, NAP1L4, NAT10, NAV1, NBEA, NCAPG, NEFM, NES, NOP56, NUCLEOLIN, NUDT21, NUP107, NUP214, NUP85, NXF1, OBI1, OLA1, OSBPL8, PARP1, PARVA, PBRM1, PLCG1, PNKP, POLB, POLR2A, PPIP5K2, PPP2R1B, PPP2R5C, PPP4R3A, PRKAR2A, PRKRA, PRPF8, PRPH, PRPS1, PRUNE1, PSMD3, PSMD5, PTBP1, PTPN23, PXN, PYGL, RAB10, RAB3B, RAB3GAP2, RAC1, RACK1, RAD50, RAN, RAPH1, RAVER1, RBSN, RCC2, RDX, RNMT, RPL10A, RPL11, RPL5, RPL6, RPL7, RPS15A, RPS16, RPS2, RPS3, RPS3A, RPS4X, RRP12, RSL1D1, RTN4, RUFY3, RUVBL2, SACS, SART3, SCCPDH, SCRIB, SCYL1, SEC16A, SEPTIN7, SGPL1, SH3PXD2B, SLC25A1, SMARCA5, SMC2, SMCHD1, SMS, SNCA, SNCG, SNRNP40, SNRPB, SNRPD3, SPAST, SPOCK3, SRGAP3, SRPRA, SSB, STAG1, STAG2, STMN1, STRIP1, STT3A, STXBP3, SVIL, SYNE2, TAGLN, TAGLN3, TBCD, TCAF1, TEX10, TJP1, TLN2, TMOD2, TMPO, TNPO3, TOP2A, TPD52L2, TPR, TRIP12, TSG101, TTI1, TUBA1A, TUBA1B, UBAP2L, UBE2I, UBR4, UGDH, USP9X, VAPB, VCAN, VPS33A, XPO1, XPO5, XRCC6, XRN1, XRN2, YES1

Column: mmc1.xlsx-alpha-Synuclein_interactors-Unnamed_14
Caption: File S1
Genes (232): AAK1, ABAT, ABCD3, ABCF1, ACLY, ADK, AHCTF1, AHNAK, ANXA2, AP2S1, AP3B1, APBB1, APPL2, ARHGAP1, ARHGAP21, ARHGAP35, BIN1, CALD1, CAMK2G, CAP1, CBX3, CD2BP2, CDC73, CDK12, CDK13, CENPF, CHAMP1, CHMP4B, CIP2A, CKB, CLIC4, CNN3, CNOT12, CNP, COPB1, CORO1C, CRACD, CRIP2, CTNNA1, CTNNB1, CTNNBL1, CTPS1, CTTN, CUL2, CYFIP1, DBNL, DCPH1, DDX17, DDX42, DHX29, DHX9, DIP2B, DNAJB1, DST, DVL2, DVL3, DYNC1LI1, DYNC1LI2, EDC3, EEF1A2, EEF1D, EIF2AK2, EIF2S1, EIF4B, EIF4G3, EIF4H, EIF5A, ELAVL1, ENAH, EPB41L1, EPB41L3, EXOC5, EZR, FABP7, FHL1, FKBP4, FLNA, G3BP1, GFPT1, GLO1, GLOD4, GNAO1, GNL1, GNPDA1, GPC4, GPRIN1, GSTM3, GTF2A1, H2AX, HAT1, HBS1L, HCFC1, HDLBP, HNRNPA0, HNRNPA1, HNRNPA2B1, HNRNPC, HNRNPD, HNRNPF, HNRNPK, HNRNPR, HSPA4L, IFT74, INA, INTS1, IPO7, IQGAP2, IST1, JPT1, KIF3A, KIF5B, KRT13, KRT31, LARP1, LASP1, MAGED2, MAP1B, MAP2, MAP4, MAPRE1, MAPT, MEST, MRPL3, MSH6, MSN, MTA1, MYBBP1A, MYH10, NAP1L1, NAP1L4, NEDD4L, NEFM, NES, NONO, NPM1, NUCLEOLIN, NUP107, NUP214, NXF1, OBI1, PARVA, PBRM1, PCLO, PCMT1, PCNP, PEA15, PEBP1, PEPD, PLIN3, PNKP, POLR2A, PPP2R5C, PPP4R3A, PRKAR2A, PRKAR2B, PRPF8, PRUNE1, PSMD5, PSPC1, PTBP1, PTPN23, PXN, PYGL, RAB3GAP2, RANBP1, RAPH1, RBM14, RBSN, RIC8A, RNMT, RPL14, RTN4, RUVBL1, RUVBL2, SACS, SART3, SCCPDH, SCRIB, SEC16A, SEPTIN11, SEPTIN3, SEPTIN5, SEPTIN7, SEPTIN9, SET, SFPQ, SH3PXD2B, SNCA, SNCG, SNRPD3, SPAST, SPOCK3, SRGAP3, SSB, STAG1, STAG2, STAT1, STMN1, STRIP1, STXBP3, SUGP2, SUN2, SVIL, SYN1, TAGLN, TAGLN2, TAGLN3, TARDBP, TBCB, TBCD, TEX10, TJP1, TMOD2, TMPO, TNIK, TNPO3, TPD52L2, TPR, TSG101, TUBB2A, UBAP2L, UBE2N, VAPB, VCAN, VIM, WDR37, XRN1, XRN2, YES1, ZC3H11A, ZFYVE19, ZYX

Column: mmc1.xlsx-WT_or_P301L_tau-Unnamed_2
Caption: File S1
Genes (32): AAAS, APEH, CARS1, CARS2, CENPV, CKAP4, CTBP1, DARS2, DHX29, ECH1, EIF2S1, GTPBP1, MAP1S, MAPRE1, MSN, NANS, NT5DC2, PMVK, PRDX6, PSMB7, RBBP7, ROCK2, RPLP1, SEC24C, SHMT1, SLC25A1, SMC3, STAG1, TAGLN3, TARS1, TNPO2, UBE2I

Column: mmc1.xlsx-WT_or_P301L_tau-Unnamed_5
Caption: File S1
Genes (28): ABHD10, AP2A2, ARF4, CASK, CLPP, CORO1A, CPSF7, CTNNA2, ENO2, GATM, GDAP1L1, GNB2, GPT2, IPO5, MARS2, PARK7, PNPLA8, PTGES3, RAB3A, RHOT1, SRPRA, STMN2, STRIP1, TRIM3, TUBB, TUBB2A, XRCC1, YWHAQ

Column: mmc1.xlsx-WT_or_P301L_tau-Unnamed_8
Caption: File S1
Genes (59): AAK1, ABAT, ACOT8, ACTBL2, AMT, ANKS1A, APEX1, API5, ATAD1, BOD1L1, CAMK2A, CDC42, CELF2, CEP128, CEP170, CSNK1A1, CTNNB1, CTTN, DHX38, DVL1, DVL2, DVL3, ECPAS, EIF2S3, EIF3F, EPB41, FXR1, GFPT1, GNL1, ILF2, JUP, KDM1A, KPNA1, KPNA4, KPNA5, KTN1, MAP1B, MAP2, MAP4, MAPT, MRPS27, NAP1L1, NAPRT, NDUFS8, NUCLEOLIN, PBRM1, PDE12, PIK3C2A, PNKP, PPP2R2B, PRKAR2A, PRKAR2B, SARM1, SPTBN2, TBCD, TJP1, TUBA1A, TUBA1B, YWHAH

Column: mmc1.xlsx-WT_or_A53T_alpha-synuclein-Unnamed_2
Caption: File S1
Genes (58): AARSD1, AFG2A, AK1, AKR1C2, AP3B2, APAF1, ASNS, BDH2, CELF1, CELF2, CENPV, CMPK1, CNN2, DIS3, DVL1, FKBP3, GNAL, GRIP1, GSTM2, HINT1, HP1BP3, IDH3B, ILK, JUP, LSM4, LSS, MACF1, MACROH2A1, MACROH2A2, MCM2, MYEF2, NAPA, NDUFS8, NOSIP, NUMA1, PAK1, PHIP, PPP2R1A, PPP6R3, PRDX2, PRPF6, PSIP1, RAB1B, RANGAP1, RPL10, RPL23, RPS12, SMARCB1, SMG1, SNU13, SNW1, STIP1, TOP1, TPP2, USP24, VPS50, VPS52, VRK1

Column: mmc1.xlsx-WT_or_A53T_alpha-synuclein-Unnamed_4
Caption: File S1
Genes (74): ACLY, ANXA2, AP3B1, ARHGAP21, ARHGAP35, BIN1, CAP1, CDC73, CLIC4, CNP, CORO1C, CTNNBL1, CYFIP1, DCPH1, DDX17, DDX42, DHX9, DIP2B, DYNC1LI1, EEF1A2, EIF2S1, EPB41L1, FKBP4, G3BP1, GNL1, GPC4, GSTM3, GTF2A1, HNRNPA0, HNRNPA2B1, HNRNPC, HNRNPD, HNRNPK, HSPA4L, IFT74, INA, IPO7, KIF5B, KRT31, LARP1, MSH6, MSN, MTA1, MYH10, NAP1L1, NPM1, PARVA, PCLO, PRKAR2B, PRPF8, RAPH1, RBM14, RPL14, SART3, SEPTIN11, SEPTIN3, SEPTIN5, SEPTIN7, SEPTIN9, SET, SFPQ, SNRPD3, SSB, STAG1, STRIP1, SUN2, SYN1, TAGLN3, TARDBP, TBCB, UBE2N, WDR37, XRN2, ZC3H11A

Column: mmc1.xlsx-WT_or_A53T_alpha-synuclein-Unnamed_5
Caption: File S1
Genes (72): ABCD3, ABHD12, ANXA1, AQR, ARPC4, CADPS, CDC42, CDC42BPB, CDK6, CLASP1, CMBL, CSK, DMXL2, DPM1, DRG2, EDC3, EIF5B, ESYT1, EXOSC6, FAF2, FXR1, FYN, GFPT1, GSK3B, INPP5F, IPO5, KIF3A, KLC2, KPNA2, KPNA5, KRT13, MSH2, MYH9, NBEA, NEDD4L, NUP107, NUP85, PLCG1, PNKP, POLR2A, PPP4R3A, PRPH, PSMD3, PSMD5, PYGL, RAB10, RAB3B, RAB3GAP2, RAC1, RAD50, RIC8A, RPS16, RRP12, SCCPDH, SCRIB, SGPL1, SMS, SRGAP3, STAG2, STAT1, SYNE2, TBCD, TEX10, TLN2, TNPO3, TRIP12, TUBA1A, UBR4, USP9X, VCAN, VPS33A, XPO1

Column: mmc1.xlsx-WT_or_A53T_alpha-synuclein-Unnamed_6
Caption: File S1
Genes (74): ACSL3, AP2M1, APEX1, ATL1, COPA, DDX3X, DRG1, ECPAS, EDC4, EEF1A1, EIF2A, EIF3D, EPB41L5, FARP1, FEN1, FERMT2, GCN1, GEMIN4, GTPBP1, HACD3, HACL2, HNRNPH2, HSD17B12, IGF2BP1, IGF2BP3, KATNB1, KIF21A, KIF2A, LARS1, LRRC59, MCTS1, MIF, MYO1B, MYO1C, NAT10, NAV1, NCAPG, NUDT21, OLA1, OSBPL8, PARP1, POLB, PPIP5K2, PPP2R1B, PRKRA, PRPS1, RACK1, RAN, RAVER1, RCC2, RDX, RPL10A, RPL11, RPL6, RPL7, RPS15A, RPS2, RPS3, RPS4X, RUFY3, SCYL1, SLC25A1, SMARCA5, SMC2, SMCHD1, SNRNP40, SNRPB, STT3A, TCAF1, TOP2A, UBE2I, UGDH, XPO5, XRCC6

Column: mmc1.xlsx-WT_or_A53T_alpha-synuclein-Unnamed_8
Caption: File S1
Genes (49): ADK, CALD1, CD2BP2, CKB, CRIP2, CTNNA1, DYNC1LI2, EIF2AK2, EIF5A, ELAVL1, EZR, FABP7, FHL1, GLO1, GLOD4, GNAO1, H2AX, H3C1, HEATR1, HNRNPA1, HNRNPF, HNRNPR, HNRNPU, IQGAP2, JPT1, MAGED2, MRPL3, MYBBP1A, NOP56, NXF1, OBI1, PCMT1, PEBP1, PTPN23, PXN, RANBP1, RPL5, RPS3A, RSL1D1, SACS, SEC16A, SH3PXD2B, SNCA, SPOCK3, TAGLN, TMPO, TSG101, VAPB, ZFYVE19

Column: mmc1.xlsx-WT_or_A53T_alpha-synuclein-Unnamed_9
Caption: File S1
Genes (51): ABAT, AHCTF1, ARHGAP1, CAMK2G, CBX3, CDK13, CENPF, CHAMP1, CNOT12, CTPS1, CTTN, DBNL, DNAJB1, DVL2, EEF1D, EIF4B, EIF4G3, EIF4H, ENAH, EPB41L3, GMPS, GNPDA1, GPRIN1, HCFC1, HDLBP, LASP1, MAP1B, MAP4, MEST, NEFM, NES, NONO, NUCLEOLIN, NUP214, PCNP, PEPD, PRUNE1, PSPC1, RBSN, RTN4, RUVBL1, RUVBL2, SNCG, STMN1, SVIL, TAGLN2, TJP1, TNIK, TPD52L2, TPR, TUBA1B

Column: mmc1.xlsx-WT_or_A53T_alpha-synuclein-Unnamed_10
Caption: File S1
Genes (50): AAK1, ABCF1, AHNAK, AP2S1, APBB1, APPL2, CDK12, CHMP4B, CIP2A, CNN3, COPB1, CRACD, CTNNB1, CUL2, DDX18, DHX29, DST, DVL3, EXOC5, FLNA, FLNB, HAT1, HBS1L, INTS1, IPO4, IST1, MAP2, MAPRE1, MAPT, MCM5, NAP1L4, PBRM1, PEA15, PLIN3, PPP2R5C, PRKAR2A, PTBP1, RNMT, SPAST, SRPRA, STXBP3, SUGP2, TMOD2, TTI1, TUBB2A, UBAP2L, VIM, XRN1, YES1, ZYX
